Source: Rummagene, which extracts columns of genes from supplementary tables. Genes are given as human symbols even where the study used another organism, and not in the table's order.

Genes (71): ABL2 ANKRD1 ARL6IP5 BBS10 BTG2 CACNG1 CAPN6 CDCA7L CENPI CHRNA1 CLCA1 CLPSL1 ELOB FAM110A FAM131C FURIN GALNT14 GSK3B IFITM1 INCENP ISM2 KCNQ5 LIMK1 MCCC1 MCCC2 METTL22 MOCS1 MTM1 MYH6 NCBP1 NINJ2 OMG OPA1 PHAX PHLPP2 PIK3CG PLXNA3 POP5 PPP1R1C PPP1R3G PSME3 PTK6 PTPRF PXN RABGGTB RIC8B RNASEH1 RPL13 RSRC1 S100A9 SFXN2 SIPA1L2 SLC17A4 SSBP4 SULT1C2 TAF1D TBL1XR1 TENT5D TG TIMM10 TM7SF3 TRAK1 TRARG1 VAC14 WRAP53 ZFP69 ZNF260 ZNF607 ZNF709 ZNF79 ZNF836
Column: 41541_2024_1007_MOESM2_ESM.xlsx-GFP1neg_GFP2negVSMock1_Mock2_10-Gene_Symbol

Genes (93): ABCD1 ABL2 ADORA3 ALAS1 ALDH6A1 AMIGO2 ANXA6 AQP5 ARRDC3 CAB39L CARMIL3 CBFB CCDC14 CD28 CELSR2 CLDN8 CLN5 CLRN1 CNTN5 CPB1 CYGB DMAP1 DYM EIF2B2 EXOC3 FAM8A1 GCAT GIMAP6 GLB1L GMPPA GMPR2 GOLGA3 GPR22 HILPDA HSD11B2 IFT25 IL1RAPL1 ISM2 KBTBD4 LAMA1 LPP LSMEM2 MPV17L2 NAF1 NDRG2 NKX3-2 NMUR1 NPHP3 NUP93 NUS1 PALS1 PARP6 PDE4C PGAP2 PPP2R2B PPP2R3C PWWP2B R3HCC1L RDH11 RHOB RPL19 RSRP1 RWDD2A SDAD1 SERPINB1 SIMC1 SLA SLC6A20 SLC6A4 SLC6A5 SLC7A6 SLCO3A1 SMAP2 SPATA4 SPATS1 SPOCK1 SRGN STRA8 SULF2 TAAR1 TAAR6 TBC1D22A TINAG TLCD1 TMEM134 TMEM236 TMEM255A TSR1 VCAM1 VKORC1 ZBED6 ZCWPW1 ZNF200
Column: 41541_2024_1007_MOESM3_ESM.xlsx-GFP1pos_GFP2posVSMock1_Mock2_10-Gene_Symbol

Paper: PMC11542071
